Paper: PMC12877845
Gene lists read by software from the paper's tables and supplementary files (Rummagene). Names were converted to human gene symbols, whatever the organism studied; row order is not kept.

Column: mmc1.docx-4-Collagen; mmc1.docx-5-Collagen
Genes (23): COL10A1, COL11A1, COL11A2, COL12A1, COL14A1, COL15A1, COL18A1, COL1A1, COL1A2, COL2A1, COL3A1, COL4A1, COL4A2, COL4A3, COL4A4, COL4A6, COL5A1, COL5A2, COL6A1, COL6A2, COL6A3, COL6A5, COL6A6

Column: mmc1.docx-6-Proteoglycan; mmc1.docx-7-Proteoglycan
Genes (12): ACAN, AGRN, ASPN, BGN, DCN, FMOD, GPC6, HSPG2, KERA, LUM, OGN, VCAN

Column: mmc1.docx-8-Laminin; mmc1.docx-9-Laminin
Genes (10): LAMA1, LAMA2, LAMA3, LAMA4, LAMA5, LAMB1, LAMB2, LAMB3, LAMC1, LAMC2

Column: mmc1.docx-12-ECM-affiliated_protein; mmc1.docx-13-ECM-affiliated_protein
Genes (8): ANXA1, ANXA2, ANXA6, HMCN1, LGALS3, PLOD3, SPON1, VIT

Column: mmc1.docx-14-ECM_regulator; mmc1.docx-15-ECM_regulator
Genes (11): C1QTNF5, HAPLN1, HAPLN3, LOX, LOXL1, LOXL2, LOXL3, SERPINB1, SERPINB10, SERPINB8, SERPINH1
